Paper: PMC11593089
Gene lists read by software from the paper's tables and supplementary files (Rummagene). Names were converted to human gene symbols, whatever the organism studied; row order is not kept.

Column: cancers-16-03766.nxml-Table_1-Gene_Gene_Family
Genes (5): UTY, FN1, KDM5D, EGFR, DAZ1
